Paper: PMC10025971 (part 15 of 16)
Source: Rummagene, which extracts columns of genes from supplementary tables. Genes are given as human symbols even where the study used another organism, and not in the table's order.

Column: mmc16.xlsx-STAD-Var2
Caption: Table S15. DNA methylation changes of mRNA in the high CPI group across TCGA 33 cancer types, related to Figure 5
Genes (1883): A4GALT AADAT AASS ABCA12 ABCA5 ABCC2 ABCC8 ABCG1 ABHD1 ABHD16B ABHD8 ABL2 ABR ACADL ACIN1 ACKR3 ACOT2 ACOT4 ACOT8 ACP4 ACP5 ACSF2 ACSL6 ACTA1 ACTR8 ADA2 ADAD2 ADAM11 ADAM19 ADAM33 ADAMTS12 ADAMTS18 ADAMTS19 ADAMTS2 ADAMTS7 ADAMTS9 ADARB2 ADCY2 ADGB ADGRA1 ADGRB2 ADGRB3 ADGRE1 ADGRG4 ADGRL4 ADIPOR1 ADM2 ADRA1A AFAP1L1 AFF2 AGAP1 AGAP2 AGBL1 AGBL2 AGK AGO4 AIF1 AIF1L AIFM3 AIPL1 AK5 AKAP19 AKIP1 ALDH1A3 ALDH1L1 ALDH5A1 ALLC ALOX15 ALX4 AMBRA1 AMDHD1 AMER2 AMER3 AMIGO2 AMOTL1 AMPD3 ANGEL2 ANGPT1 ANKK1 ANKLE1 ANKRD30A ANKRD31 ANKRD33 ANKRD34B ANKRD34C ANKRD45 ANKRD53 ANO5 ANP32D ANPEP ANXA13 AOX1 AP2A2 APBA1 APBB1 APBB1IP APCDD1 APOA2 APOA5 APOBEC3D APOBEC3F APOBEC3G APOC3 APOD APOE APOM AR ARF5 ARHGAP29 ARHGAP6 ARHGEF10 ARHGEF35 ARHGEF5 ARHGEF7 ARL10 ARL6IP4 ARMC3 ARMCX4 ARSF ARSH ARX AS3MT ASAH2B ASB5 ASB9 ASCL1 ASIC3 ASPNAT ASTN2 ATAD3C ATCAY ATL1 ATP10A ATP12A ATP1B4 ATP2A1 ATP8A2 ATP9A ATRNL1 ATXN3L AUTS2 AXDND1 B3GALNT1 B3GAT1 B3GAT2 B3GNT7 B4GALNT4 B4GALT6 BAHCC1 BARHL1 BATF3 BBS10 BCAP31 BCAS4 BCAT1 BCL2L10 BCL6B BCL7A BCOR BCR BDNF BEGAIN BEND2 BEND6 BEST4 BEX2 BEX5 BHLHA15 BIRC7 BLOC1S1 BMAL2 BMP1 BMP6 BMPR1B BNC2 BNIP3 BOC BORCS7 BRICD5 BRINP3 BRSK2 BRWD1 BSX BTG2 BTG4 C11orf87 C12orf56 C14orf132 C16orf90 C17orf75 C1QL1 C1QTNF12 C1QTNF2 C1orf35 C1orf87 C1orf94 C20orf202 C2CD4A C2orf78 C4orf36 C6orf118 C7orf57 C8orf48 CA4 CA7 CABCOCO1 CABS1 CABYR CACNA1B CACNA2D2 CACNA2D3 CACNB4 CACNG2 CACNG6 CADM2 CADPS CALB1 CALCA CALCB CALCR CALML6 CALY CAMK1D CAMK4 CAMKV CAND2 CARTPT CASKIN1 CASP10 CATSPER3 CATSPERE CATSPERZ CBFA2T3 CBLL2 CBLN2 CBS CBX2 CBX6 CCDC102A CCDC106 CCDC110 CCDC13 CCDC136 CCDC160 CCDC169 CCDC170 CCDC184 CCDC185 CCDC28B CCDC30 CCDC38 CCDC39 CCDC50 CCDC60 CCDC63 CCDC85A CCKBR CCSAP CCT8L2 CD1A CD300LD CD302 CD40 CD47 CD70 CDC25B CDH13 CDH18 CDH22 CDH4 CDIN1 CDK11A CDK20 CDK6 CDKL2 CDKN1A CDYL CEACAM16 CEACAM19 CECR2 CELF1 CELF2 CELF3 CELF6 CENPV CEP126 CEP15 CEP41 CEP85L CETN1 CFAP141 CFAP161 CFAP20DC CFAP47 CFAP77 CFAP90 CFAP91 CGB7 CGNL1 CH25H CHADL CHAT CHD5 CHFR CHGA CHGB CHM CHMP1B CHP2 CHPF CHRDL1 CHRNA4 CHRNB1 CHRNB2 CHRNB4 CHST10 CHST11 CHST14 CHST2 CHST6 CHST7 CHST8 CHSY3 CIART CIBAR1 CIBAR2 CILP2 CIMAP3 CIMIP2A CIMIP5 CIROZ CITED1 CKB CLDN23 CLDN4 CLEC2L CLEC4D CLGN CLIC2 CLIP1 CLMN CLN5 CLN6 CLSTN2 CLTRN CLXN CNN3 CNNM1 CNPY1 CNTFR CNTN5 COCH COL11A2 COL14A1 COL15A1 COL19A1 COL1A2 COL21A1 COL6A2 COL8A1 COL9A2 COL9A3 COLEC12 COLGALT2 COMMD10 COMMD8 COMP COQ3 CORIN CORO2B COX4I2 COX6C COX7B2 CPAMD8 CPD CPLX1 CPNE2 CPT1A CPT1B CPT1C CPVL CPXCR1 CRABP1 CREG2 CRH CRIP1 CRIP3 CRISP2 CRYGC CRYGN CSF3 CSH2 CSMD1 CSPG5 CST6 CTAG2 CTHRC1 CTNNB1 CTSF CTSG CTSL CTTNBP2NL CUX2 CXCL12 CXCL6 CXCR2 CXCR4 CXCR5 CYB5R1 CYP17A1 CYP1A1 CYP1B1 CYP2U1 CYP7B1 CYS1 CYTL1 DAB2 DACH2 DACT1 DACT2 DARS1 DAZL DBX1 DCAF4 DCAF4L2 DCAF8L2 DCC DCDC2 DCHS2 DCP2 DDC DDHD1 DDN DEFB127 DEFB128 DEPDC7 DERL3 DEUP1 DGKK DGKZ DIPK1B DIPK1C DIRAS1 DKK1 DKK2 DKK3 DLK1 DLK2 DLL1 DLX1 DMD DMRTB1 DNAAF11 DNAAF6 DNAAF9 DNAH10 DNAH14 DNAH7 DNAI2 DNAJC5 DNAJC5G DNALI1 DNM3 DOC2A DOC2B DOCK3 DPH1 DPM2 DPP4 DPP6 DPPA5 DPYSL4 DPYSL5 DRC1 DRC2 DRC5 DRD1 DSCAM DSCAML1 DTX1 DTX3 DUOX1 DUSP15 DUSP23 DUSP26 DUSP5 DUSP9 DYRK3 DYSF DZIP1 EAPP EBF2 EBF3 EBF4 ECE2 EDC3 EDNRA EDRF1 EFHB EFHC1 EFHC2 EFNB3 EFR3A EGFL6 EGFLAM EGFR EIF2B2 EIF2B3 EIF3G EIF5A2 ELAVL3 ELFN1 ELFN2 ELK3 ELL2 ELMOD1 ELOVL5 EMID1 ENOX1 ENPP5 EP400 EPHA10 EPHA3 EPHA5 EPHA7 EPHA8 EPHX3 EPHX4 EPM2AIP1 EPO EPOR EPS15L1 ERAS ERICH5 ERICH6B ERN1 ESD ESR1 ESR2 ETFBKMT ETFRF1 ETNK2 EVA1A EVA1B EVC EXO5 EXOC3 EXOC3L2 F2 F2R FADS1 FAM131B FAM131C FAM133A FAM149A FAM171B FAM178B FAM181B FAM20A FAM20B FAM241A FAM24B FAM43B FAM47A FAM47B FAM78A FAM81A FAM89A FAM90A1 FAM90A10 FAM9A FANCI FANK1 FARP1 FAT3 FAT4 FBLIM1 FBLN1 FBLN5 FBLN7 FBXO10 FBXO17 FBXO27 FBXO30 FBXO4 FBXO43 FBXO44 FBXO47 FCN2 FERMT2 FEZ1 FEZF2 FGD1 FGF10 FGF20 FGF3 FGF5 FIBCD1 FIGNL1 FJX1 FLT4 FMN2 FMNL1 FMR1NB FN3KRP FNBP1 FNDC4 FNIP2 FOLH1 FOXD3 FOXF2 FOXL2 FOXN4 FOXO4 FOXR2 FRAS1 FRMPD4 FRY FSIP1 FST FSTL4 FSTL5 FTCD FTHL17 FTMT FUT9 FXYD1 FZD10 G0S2 GAB2 GAB3 GABBR1 GABBR2 GABRA4 GABRA5 GABRB1 GABRB2 GABRB3 GABRD GAD1 GADD45A GADL1 GAGE2D GAL3ST3 GALNT16 GALNT9 GAMT GAREM2 GARIN5B GAS2 GASK1A GBE1 GBGT1 GCC1 GCNT7 GDF11 GDF7 GDI1 GDPD5 GFPT2 GFRA1 GFRA2 GFRA3 GGH GH2 GHRH GHRHR GIPC3 GJB2 GJB6 GJD2 GJD3 GJD4 GK5 GLB1L3 GLDC GLIPR1L2 GLIPR2 GLRA3 GLRX GLT6D1 GLT8D2 GLUD2 GLUL GML GNAI1 GNAL GNB4 GNB5 GNE GNG4 GNG8 GNPDA2 GOLGA8B GPC6 GPD1 GPHB5 GPM6B GPN1 GPR101 GPR12 GPR135 GPR150 GPR153 GPR176 GPR19 GPR6 GPR68 GPR85 GPRASP2 GPRC5B GPRIN2 GPX5 GRAMD2A GRB14 GREB1L GREM2 GRID1 GRID2 GRID2IP GRIN2A GRIN2B GRIN2C GRIP1 GRK1 GRM7 GSC2 GSDME GSG1L GSX1 GSX2 GTF2A1L GTSF1L GUCY1B1 H1-0 HACD1 HAP1 HAS2 HAUS7 HBG1 HBM HBS1L HCAR1 HCK HCN4 HDHD5 HECTD2 HECW1 HELT HENMT1 HES7 HEY2 HFM1 HGD HHAT HHEX HHIP HIC1 HIC2 HIF3A HIGD1B HLA-C HLF HLTF HMX3 HOATZ HOXC9 HPCA HPF1 HPGD HPS1 HRH2 HRK HS3ST3B1 HS3ST4 HS3ST6 HS6ST1 HSDL1 HSPA12B HSPA13 HSPA6 HSPB8 HTR1A HTR1B HTR5A HTR7 HUS1 HYDIN ICAM1 ICAM4 IER5 IFT70A IGDCC3 IGDCC4 IGFALS IGFBP3 IGFBP4 IGSF21 IHO1 IL12RB2 IL17A IL17D IL17RE IL1RAPL1 IL1RAPL2 IL2 IL7 INHA INPP4B INSL3 INSM1 INSM2 INSYN1 INTS2 IPO5 IQCF3 IQSEC3 IRAK3 IRS1 IRS4 IRX6 ISL2 ISM2 ITGA7 ITGBL1 ITIH5 ITM2A ITPR2 ITPRIPL1 JAK3 JAKMIP1 JAKMIP3 JAM2 JAM3 JPH3 KCNA1 KCNA2 KCNA4 KCNA5 KCNA7 KCNC1 KCNC3 KCND1 KCND2 KCNF1 KCNH5 KCNH7 KCNIP1 KCNIP3 KCNJ16 KCNJ4 KCNJ6 KCNJ8 KCNK13 KCNMA1 KCNMB3 KCNQ2 KCNQ5 KCNS1 KCNS3 KCTD19 KDM2B KDR KHDC1 KIAA0319L KIAA1549 KIAA1586 KIAA1614 KIDINS220 KIF17 KIF19 KIF1A KIF7 KISS1R KIT KLHL17 KLHL28 KLHL42 KLHL5 KRABD3 KRT222 KRT36 KRTAP22-2 KRTAP27-1 KRTAP6-3 KTN1 KY LAMP5 LANCL3 LBH LBX1 LEF1 LGTN LHCGR LHFPL2 LHFPL6 LHX1 LHX3 LHX5 LHX8 LHX9 LILRA5 LIMD2 LIMK1 LIMS2 LIN28A LIN7A LINGO3 LIPC LITAF LMO2 LMTK1 LMX1B LNPK LONRF3 LOXL4 LPAR4 LPCAT2 LRCH1 LRCH2 LRGUK LRIF1 LRP1B LRP4 LRPAP1 LRRC14B LRRC26 LRRC3 LRRC32 LRRC34 LRRC36 LRRC3B LRRC43 LRRC55 LRRC8C LRRFIP1 LRRK2 LRRN4 LTBP4 LUC7L LURAP1 LY6G5B LYSMD2 MACF1 MADCAM1 MAGEA10 MAGEA4 MAGEB10 MAGEB16 MAGEC2 MAGED1 MAGED2 MAGEE1 MAGEE2 MAGEH1 MAGEL2 MAL MAMDC4 MAP1LC3A MAP2 MAP3K15 MAP3K19 MAP6 MAPK10 MAPK4 MAPK6 MAPT MARCKSL1 MARK3 MAST1 MAST4 MATCAP1 MATK MC5R MCF2L2 MCMDC2 MCTP1 MDFIC MED13L MED31 MEF2C METAP1D METRNL MFAP4 MFAP5 MFSD2B MGA MGAT5B MGMT MIA3 MICAL3 MID2 MIER2 MINPP1 MIXL1 MLF1 MLH1 MLLT10 MLNR MMP16 MMP17 MMP19 MMP2 MMP20 MMP23B MMP24 MMS19 MN1 MNS1 MOS MOXD1 MPPED2 MRC2 MRGPRE MROH7 MROH9 MRPL35 MRPL45 MRPS14 MRPS25 MRPS6 MSANTD4 MSRB3 MT1A MT1M MT3 MTAP MTCL3 MTSS1 MTX3 MUC7 MVB12B MXD4 MYEF2 MYH11 MYL2 MYL5 MYL9 MYLK MYLK2 MYO15A MYO16 MYO3A MYO5A MYO7A MYOM3 MYT1 MYT1L N4BP3 NAALAD2 NACA2 NAGLU NALCN NALF1 NALF2 NANOS1 NAP1L2 NAPB NAT14 NAT16 NBEA NBPF15 NCAM1 NCAN NCK2 NCKIPSD NCS1 NDNF NDP NDRG2 NDRG4 NDST3 NDST4 NECAB1 NEFH NEGR1 NEK10 NEK3 NETO2 NFASC NFAT5 NHLRC1 NHSL2 NICOL1 NIFK NINL NIPSNAP3B NIT2 NKX1-2 NKX2-3 NKX3-1 NKX3-2 NLGN3 NLRP5 NLRP8 NME2 NMRK2 NMUR1 NODAL NONO NOTCH3 NOTO NOTUM NPAP1 NPAS1 NPAS3 NPAS4 NPB NPBWR2 NPEPPS NPM2 NPPB NPTX1 NPY1R NPY2R NQO2 NR1I3 NRCAM NRG1 NRG2 NRG3 NRK NRP2 NRROS NSG1 NSUN7 NT5C1A NT5E NTM NTNG1 NTNG2 NTRK2 NUAK1 NUDT10 NUDT11 NUP42 NXPE3 NXPH3 NYAP2 OBI1 OGDHL OLFM3 OLFML2A OLFML2B OPCML OPN3 OPRM1 OR10H1 OR11L1 OR14A16 OR14C36 OR1C1 OR1L6 OR2AG2 OR2G3 OR2L13 OR2L2 OR2M5 OR2T1 OR2T29 OR2T5 OR2T8 OR4B1 OR4F15 OR4S1 OR51T1 OR52R1 OR5H6 OR5I1 OR5M8 OR6F1 OR7C1 OR8K3 OR8U1 OR9G4 ORAI2 OSBPL5 OSBPL8 OSMR OTOP1 OTUB1 OXER1 OXR1 OXTR P2RX4 P3H4 P4HA3 PACSIN3 PAEP PAGE3 PAH PAK3 PALD1 PALM2AKAP2 PAM PAMR1 PANX2 PAQR6 PARP12 PAX2 PAX6 PAX7 PBDC1 PCDH11X PCDH11Y PCDHB1 PCDHB2 PCDHB4 PCDHB5 PCDHB6 PCDHGA4 PCDHGA5 PCMT1 PCOLCE PCOLCE2 PCP2 PCP4L1 PCSK1 PCSK1N PCSK6 PCYOX1 PCYT1B PDCL2 PDE1B PDE3B PDE4A PDE4C PDE7A PDE9A PDGFRA PDHA2 PDLIM3 PDLIM4 PDPN PDZRN3 PDZRN4 PEAK3 PEG3 PERM1 PEX19 PGM1 PHACTR3 PHF11 PHLDA1 PHOX2A PHYHIPL PIAS2 PID1 PIGB PIP4K2A PIP4P2 PIP5K1B PIPOX PITPNM3 PITX3 PKDCC PKIA PKIG PLA2G12B PLA2G7 PLAU PLCD1 PLCZ1 PLD5 PLEKHA2 PLEKHG4B PLEKHG5 PLEKHH2 PLEKHM3 PLEKHO1 PLIN2 PLK5 PLOD2 PLPP4 PLPPR3 PLSCR4 PLTP PLXNA4 PLXNC1 PNMA3 PNMA5 PNMA8A PNMT PODN POGLUT3 POLE4 POLR2J POM121L12 POMC POMT1 POTEM POU2F2 POU3F2 POU4F3 PPFIA2 PPM1E PPP1R14A PPP1R18 PPP1R2B PPP1R3C PPP2R2B PPP2R3A PPP4R3C PRDM12 PRDM8 PRDM9 PREX2 PRICKLE1 PRKAA2 PRKACB PRKCB PRKG1 PRKX PRLHR PROCA1 PROSER2 PRR18 PRR20E PRR29 PRR35 PRR5 PRRG1 PRRT3 PRRT4 PRRX1 PRSS23 PRSS3 PRSS35 PRSS38 PSD PSEN1 PSMB2 PSMD4 PSORS1C2 PSTK PTBP2 PTCH2 PTGDR2 PTGS2 PTH2 PTHLH PTK7 PTN PTPN5 PTPRN PTPRR PTPRZ1 PXDC1 PYCARD QPCT QPRT RAB11FIP4 RAB31 RAB33A RAB38 RAB3C RAB3GAP2 RAB3IL1 RARA RASGEF1A RASGRP1 RASGRP2 RASL10A RASL10B RASL12 RASSF10 RASSF5 RASSF8 RBFA RBFOX1 RBL2 RBM20 RBM24 RBM3 RBP1 RBP4 RBP7 RDX RECK REEP1 REM1 RENBP RETN RFTN1 RFX4 RFX6 RFX7 RFX8 RGCC RGL3 RGMB RGS6 RGS7 RGS7BP RHBDL3 RHOBTB1 RHOU RIMKLA RIMKLB RIMS1 RIOX1 RIPOR2 RLN3 RMDN2 RND1 RNF150 RNF17 RNF180 ROBO1 ROBO3 ROPN1 ROR2 RORA RP1 RPH3A RPL10L RPL39L RPP21 RPS6KA2 RRAGD RRP15 RSPH4A RSPO1 RSPO4 RTCB RTL8A RTL8B RTL8C RTN2 RTP5 RUNX2 RWDD3 RXRG S1PR1 SACS SALL4 SAMD11 SAMD14 SANBR SBF2 SBK1 SBK2 SCARF2 SCFD2 SCG3 SCGB3A1 SCHIP1 SCLT1 SCML2 SCN3B SCOC SCP2 SCRN1 SCRT2 SCT SCTR SCUBE1 SCUBE2 SCUBE3 SDC2 SDHAF1 SEBOX SECISBP2L SEL1L2 SELENOV SELL SERP2 SERPINA4 SERPINB7 SERPINB9 SERPIND1 SERPINE2 SERPING1 SETD9 SEZ6 SEZ6L SFRP1 SFXN3 SFXN5 SGCB SGCE SGK1 SH2D5 SH3BGRL SH3GL2 SH3GL3 SH3GLB1 SH3KBP1 SH3PXD2A SH3RF1 SH3RF3 SHANK3 SHC3 SHD SHISA2 SHISA6 SHISA7 SHISA9 SHISAL2A SHOX2 SHPRH SHROOM2 SIK1 SIK3 SIRPA SKAP1 SLC10A4 SLC12A5 SLC13A5 SLC16A1 SLC16A11 SLC16A2 SLC1A6 SLC22A15 SLC22A17 SLC22A23 SLC24A2 SLC25A15 SLC26A4 SLC27A5 SLC27A6 SLC2A11 SLC2A2 SLC30A10 SLC30A2 SLC34A2 SLC35D1 SLC35D3 SLC35F3 SLC35F6 SLC35G2 SLC36A4 SLC37A2 SLC38A11 SLC38A7 SLC45A4 SLC46A1 SLC47A1 SLC4A3 SLC4A8 SLC52A1 SLC5A5 SLC60A1 SLC6A1 SLC6A3 SLC6A8 SLC7A10 SLC7A3 SLC7A8 SLC8A2 SLC8A3 SLCO2A1 SLFN11 SLIT3 SLITRK1 SLITRK2 SLITRK3 SLU7 SMARCA1 SMC1B SMOC1 SMOC2 SMPD3 SMR3B SNAP25 SNCA SNRPF SNRPN SNTG1 SNTG2 SNX30 SOAT2 SOHLH1 SOX18 SOX6 SOX7 SOX8 SP9 SPAG17 SPANXD SPANXN4 SPATA16 SPATA25 SPIN3 SPINK2 SPIRE1 SPOCK1 SPOCK2 SPOCK3 SPON2 SPRED3 SPRN SPSB2 SRL SRPK3 SRPX SRRM4 SRSF9 SSH1 SSTR2 ST3GAL2 ST3GAL4 ST8SIA2 ST8SIA4 STARD8 STAU2 STK24 STK32B STMN2 STOM STOX2 STPG2 STRBP STX11 STX16 STX1B SUMO3 SUSD1 SUSD3 SUSD4 SV2B SV2C SYDE1 SYN3 SYNDIG1 SYNDIG1L SYNE1 SYNE2 SYNGR1 SYNM SYNPR SYPL2 SYT2 SYT3 SYT6 SYTL2 TAAR6 TACR3 TAF7 TAF7L TAFA4 TAGLN3 TARM1 TASOR TBC1D13 TBC1D21 TBR1 TBX1 TBX21 TBX22 TCAP TCEA2 TCEAL2 TCEAL3 TCEAL6 TCF7L1 TEKT1 TEKTL1 TENT4B TENT5D TET1 TEX2 TEX26 TEX29 TEX30 TFAP2E TGFB1I1 TGFB2 TGFBR1 TGFBR3 THBS1 THEMIS2 THSD1 TIGD7 TINCR TLCD5 TLL1 TLR2 TLX2 TM4SF19 TMEFF1 TMEM121 TMEM121B TMEM131L TMEM132E TMEM145 TMEM151A TMEM151B TMEM154 TMEM170A TMEM176B TMEM178A TMEM179 TMEM181 TMEM200B TMEM229A TMEM233 TMEM242 TMEM254 TMEM255A TMEM26 TMEM266 TMEM35A TMEM59L TMEM61 TMEM63C TMEM74B TMLHE TMPRSS12 TNFRSF11B TNFRSF18 TNS3 TOM1 TOX3 TP73 TPBG TPD52L1 TPM1 TRAF1 TRAM1 TRANK1 TRAPPC9 TRDN TRHR TRIM13 TRIM21 TRIM36 TRIM67 TRIM73 TRIM9 TRIQK TRIR TRMT2B TRPA1 TRPC1 TRPC3 TRPC5 TRPC7 TRPV4 TRRAP TSKS TSPAN14 TTBK1 TTC14 TTC23L TTC28 TTF1 TTI2 TTLL9 TTYH2 TUB TUBA3C TUBB1 TUBB2A TUBB2B TUSC3 TWIST2 TWSG1 TXNRD1 TYRP1 UAP1L1 UBE2E2 UBE2Q2 UBE2QL1 UBE2U UBE4A UBLCP1 UBXN2B UCHL1 UCN3 UCP1 UGT2B11 UGT3A2 UHRF2 UNC119 UNC13A UNC5D UNCX UQCC4 UQCRC1 USP11 USP47 USP51 VAMP5 VANGL2 VASH1 VAT1L VCAN VEGFC VENTX VGF VGLL4 VLDLR VN1R5 VOPP1 VWCE VWDE WASF3 WDR17 WDR35 WDR86 WFIKKN2 WHRN WNT1 WNT2 WNT3 WNT7A WRN WSCD1 XKR6 XYLT1 ZBTB16 ZBTB32 ZBTB40 ZBTB43 ZC3H8 ZC4H2 ZCCHC12 ZCCHC8 ZDHHC11 ZDHHC2 ZDHHC21 ZDHHC22 ZEB2 ZFHX4 ZFP14 ZHX2 ZIC4 ZMAT1 ZMYM2 ZNF112 ZNF114 ZNF134 ZNF208 ZNF215 ZNF229 ZNF23 ZNF28 ZNF300 ZNF331 ZNF334 ZNF347 ZNF365 ZNF385A ZNF396 ZNF43 ZNF462 ZNF470 ZNF480 ZNF485 ZNF506 ZNF512B ZNF519 ZNF528 ZNF529 ZNF530 ZNF536 ZNF568 ZNF572 ZNF595 ZNF606 ZNF615 ZNF630 ZNF681 ZNF704 ZNF71 ZNF711 ZNF717 ZNF718 ZNF735 ZNF737 ZNF75A ZNF772 ZNF777 ZNF790 ZNF804B ZNF829 ZNF880 ZP1 ZPBP ZSCAN18 ZSCAN21 ZXDA

Column: mmc16.xlsx-THCA-Var2
Caption: Table S15. DNA methylation changes of mRNA in the high CPI group across TCGA 33 cancer types, related to Figure 5
Genes (1928): A2M A4GNT AADACL3 AADACL4 AARS2 ABCA8 ABCB4 ABCC9 ABCG5 ABCG8 ABI3 ABLIM1 ABTB3 ACAA2 ACAP1 ACKR3 ACOT11 ACOT2 ACOX2 ACP3 ACP5 ACR ACSL3 ACSL5 ACSM1 ACSM4 ACSS1 ACTRT2 ADA2 ADAM2 ADAMTS10 ADAMTS12 ADCY3 ADCY7 ADGRB1 ADGRE3 ADGRF4 ADGRG1 ADGRG3 ADGRG7 ADI1 ADM5 ADORA1 ADORA2A ADTRP AFAP1L2 AFF3 AGBL1 AGPAT2 AGPAT4 AGR3 AGRP AGTPBP1 AGTRAP AGXT AHNAK AIFM2 AIM2 AIRE AKAP12 AKAP6 AKAP7 AKNA AKNAD1 AKR1C8 AKR1D1 ALDH2 ALDH3B2 ALDOC ALLC ALOX5 ALPG ALPI ALPK3 AMBP AMFR ANGPT1 ANGPTL1 ANGPTL5 ANGPTL6 ANK3 ANKK1 ANKRD22 ANKRD29 ANKRD44 ANLN ANO1 ANO2 ANO4 ANO9 ANXA1 ANXA8L1 AOAH APBA2 APLNR APOA1 APOA4 APOA5 APOBEC1 APOBEC3C APOBR APOC3 APOC4 APOL1 APOL2 APOL6 AQP1 AQP12A AQP12B AQP2 AQP5 ARAP1 AREG ARGFX ARHGAP25 ARHGAP27 ARHGAP29 ARHGAP40 ARHGAP9 ARHGDIB ARHGEF19 ARHGEF2 ARHGEF35 ARHGEF39 ARHGEF4 ARHGEF5 ARL2 ARL5C ARMS2 ARPP21 ARRDC1 ASB10 ASB14 ASB16 ASB2 ASCL1 ASIC3 ASPRV1 ASPSCR1 ASS1 ATF6B ATG9B ATP2B1 ATP2C2 ATP5MC2 ATP6V0D2 ATP9A ATXN7L2 AVP AVPR2 AWAT2 AZU1 B3GNT6 B4GALT1 B4GALT2 BATF BAZ2B BCAT1 BCL10 BCL2L14 BCL2L15 BCL2L2 BCL9 BCL9L BCO1 BDKRB1 BDKRB2 BDNF BEND7 BEST3 BFSP1 BGLAP BHLHA15 BIN2 BIRC7 BLK BLMH BMP1 BMP10 BMPR1B BNC1 BNIP5 BPI BPIFB1 BPIFB2 BPIFB3 BPIFB6 BRD4 BRDT BRICD5 BTBD19 BTG2 BTLA BTN3A2 BTNL8 BTNL9 C10orf105 C10orf62 C10orf71 C10orf90 C11orf52 C14orf132 C14orf180 C16orf54 C16orf78 C16orf89 C19orf38 C1QA C1QB C1QL2 C1QTNF3 C1QTNF4 C1S C1orf116 C1orf52 C20orf141 C20orf204 C2orf81 C3 C3AR1 C3orf22 C4orf50 C4orf51 C6orf132 C6orf136 C6orf15 C8orf74 CA6 CABP4 CACNA2D4 CACNG4 CACNG5 CADM1 CALHM1 CALHM3 CALML5 CAMK2A CAMK2N1 CAP2 CAPG CAPN13 CAPN14 CAPN8 CAPN9 CARD16 CARD18 CASP1 CASP12 CASP4 CASP8 CASS4 CASTOR2 CASZ1 CATSPERB CATSPERT CAV1 CAVIN1 CAVIN2 CAVIN3 CBLC CBX5 CC2D2A CCDC106 CCDC116 CCDC154 CCDC28B CCDC62 CCDC70 CCDC78 CCDC88B CCDC9B CCL1 CCL11 CCL13 CCL14 CCL18 CCL2 CCL22 CCL23 CCL24 CCL26 CCL27 CCL3 CCL4L1 CCL8 CCN2 CCNA1 CCNO CCR1 CCR2 CCR5 CCR7 CCR8 CCRL2 CD101 CD109 CD151 CD160 CD177 CD180 CD19 CD1A CD1C CD2 CD22 CD244 CD28 CD300A CD300C CD300E CD300LB CD300LD CD300LG CD37 CD3E CD3G CD4 CD40LG CD48 CD5 CD53 CD5L CD6 CD68 CD69 CD7 CD80 CD84 CD86 CD93 CD96 CDC42EP4 CDH16 CDH17 CDH9 CDK6 CDSN CEACAM21 CEACAM4 CEACAM8 CEBPE CECR2 CEL CELF2 CELF6 CEND1 CEP104 CES4A CES5A CFAP161 CFAP44 CFAP45 CFAP96 CFD CFH CFL2 CFLAR CGB5 CH25H CHAD CHCT1 CHD4 CHI3L1 CHID1 CHMP4C CHP2 CHRM4 CHRNA1 CHRNA6 CHRNB1 CHST14 CHTOP CIAO2B CIITA CIMIP4 CKB CLCNKB CLDN11 CLDN14 CLDN16 CLDN22 CLDN5 CLDN8 CLDN9 CLEC10A CLEC14A CLEC2D CLEC3B CLIC2 CLIC6 CLIP1 CLRN2 CLUL1 CMIP CMKLR1 CMYA5 CNGB1 CNKSR1 CNTF CNTFR CNTLN CNTN6 CNTRL COL17A1 COL18A1 COL8A2 COLEC12 CPA3 CPN2 CPNE2 CPSF4L CRABP1 CRACR2A CRB2 CRB3 CRCT1 CRHBP CRIM1 CROCC CRYBB1 CRYBG3 CSDC2 CSF1 CSF1R CSF2 CSF3R CSGALNACT1 CSNK1A1L CSNK1E CSRP3 CST2 CST4 CST7 CST8 CST9L CTF1 CTIF CTLA4 CTRB1 CTRB2 CTSB CTSF CTSG CTSK CTSW CTSZ CXCL10 CXCL16 CXCR1 CXCR2 CXCR3 CXCR5 CXCR6 CYB5R3 CYFIP1 CYP11B2 CYP17A1 CYP26C1 CYP27B1 CYP2A7 CYP2C9 CYP4F8 CYRIA DAB2IP DACT2 DAOA DAPL1 DAPP1 DARS1 DBH DBNDD1 DCC DCD DCLK3 DCST1 DCSTAMP DDAH1 DEFA1B DEFA5 DEFA6 DEFB1 DEFB105B DEFB106B DEFB115 DEFB134 DEFB135 DENND2B DENND2D DENND5B DGKB DGLUCY DHCR24 DHDH DHRS3 DHRS9 DHX32 DIABLO DIP2C DIPK2B DLC1 DLG2 DLGAP2 DMBT1 DMPK DMTN DNAAF11 DNAH17 DNAH7 DNAH9 DNAJB13 DNALI1 DNASE1L1 DNASE1L3 DNM3 DOK2 DPRX DPT DQX1 DRAM1 DRC1 DRICH1 DSC2 DUSP1 DUSP2 EBF2 EBI3 ECI1 EDARADD EDN2 EDN3 EDNRB EFCAB12 EFNA4 EGFR EGLN1 EHF ELF3 ELF5 ELFN1 EMP1 EN1 ENPP3 ENPP6 ENPP7 ENTHD1 ENTPD2 EPN3 EPPK1 EPS15 EPS8L2 EPS8L3 ERAP1 ERN1 ESM1 ESPNL ESRRB ETV3L ETV7 EVL EXOC3L2 EXTL1 F11 F13A1 F2RL3 F9 FAAP100 FABP3 FAIM FAM13A FAM170A FAM216B FAM25A FAM3B FAM89A FAM90A10 FANK1 FAP FARP1 FASLG FAXDC2 FBLIM1 FBXL8 FBXO27 FBXO44 FCAMR FCER1G FCGR3A FCGRT FCMR FCN3 FCRL1 FCRL3 FCRLA FCRLB FDX2 FERMT3 FFAR2 FFAR3 FGD2 FGD4 FGD5 FGF1 FGF11 FGF17 FGF6 FGFBP1 FGFBP2 FGFR2 FGFRL1 FHIP2A FHL5 FITM1 FLACC1 FLOT1 FLRT1 FMO2 FN1 FNBP1L FNDC11 FOXD2 FOXN1 FOXP2 FPGS FPR3 FRAS1 FSCN2 FTL FUT3 FXN FXYD2 FXYD4 FYB2 GAB4 GABRA5 GABRP GABRR2 GAGE10 GAL3ST2 GALNT1 GALNT15 GALNT17 GALNT5 GALNTL5 GAPT GASK1B GAST GATA2 GBP4 GBX2 GCC2 GCFC2 GCK GCN1 GCNT3 GCSAM GCSAML GDF5 GDPD4 GFAP GGT5 GGTLC1 GHSR GIMAP1 GIMAP7 GIMAP8 GIT1 GK2 GKN1 GKN2 GLIS1 GLIS3 GLRX GLYATL2 GMFG GMPR GNA15 GNLY GNPTAB GP5 GPER1 GPHA2 GPR132 GPR139 GPR142 GPR148 GPR156 GPR15LG GPR180 GPR183 GPR26 GPR31 GPR37L1 GPR52 GPR55 GPR62 GPR83 GPR84 GPR85 GPSM1 GPX5 GRAMD2B GRAP2 GRB7 GREM2 GRHL2 GRHL3 GRIK4 GRM2 GRTP1 GSAP GSG1 GSX1 GTF2H2C GTSF1 GUCA2A GUCA2B GUCY1A1 GUCY1B1 GYPE GZF1 H2BW1 H4C12 HAL HAMP HAVCR2 HCAR1 HCN4 HCRTR1 HDAC10 HDAC9 HDDC3 HEATR5A HECTD1 HEPACAM HHIP HKDC1 HLA-DMA HLA-DOB HLA-DPA1 HLA-DRA HLF HMGCLL1 HMGCS2 HNF4A HNMT HOXA10 HOXA2 HOXA4 HOXA5 HOXB3 HOXD4 HOXD9 HP HPD HPGDS HPN HRC HRH1 HS3ST2 HS6ST3 HSBP1L1 HSD17B2 HSD17B3 HSD17B8 HSDL1 HSF4 HSFX2 HSP90AA1 HSPB7 HTR1D HTR3D HVCN1 HYAL1 ICAM1 ICAM3 ICAM4 IDO1 IDO2 IFIT2 IFIT3 IFITM1 IFNG IFNL1 IGF1 IGFBP5 IGFBP6 IGFLR1 IGLL1 IGSF9 IKZF4 IL10 IL10RB IL12RB1 IL13 IL16 IL17A IL17C IL17RC IL17RE IL18BP IL1A IL1B IL1R2 IL22RA1 IL23A IL25 IL27 IL27RA IL3 IL34 IL36A IL36G IL36R IL4I1 IL5RA IL6R IL7 IMPACT INAVA INF2 INHBC INPP1 INPP5B INPP5F INPP5J INS-IGF2 INTS9 INTU IQCF1 IQCF6 IQCK IQCN IRAG2 IRF7 IRF9 IRX6 ISG20 ITGA2 ITGAE ITGAM ITGAX ITGB2 ITGB4 ITGB7 ITGBL1 ITIH1 ITIH2 ITK ITPRIPL2 IVL JAKMIP3 JPH2 KALRN KATNAL2 KBTBD12 KBTBD2 KCNA10 KCNA6 KCNC1 KCNH2 KCNH7 KCNIP4 KCNJ15 KCNJ16 KCNJ6 KCNK15 KCNK16 KCNK18 KCNMB1 KCNQ5 KCNU1 KCNV1 KCTD11 KCTD14 KCTD17 KDM2A KDM6B KERA KHNYN KIAA0040 KIAA1143 KIAA1549L KIAA1671 KIF12 KIF13A KIF2B KIFC1 KIR2DS4 KIR3DL2 KLC1 KLHDC7A KLHL2 KLHL30 KLHL6 KLK1 KLK10 KLK13 KLK15 KLK2 KLK3 KLK6 KLKB1 KLRG1 KNDC1 KPLCE KPRP KRT1 KRT13 KRT14 KRT15 KRT16 KRT17 KRT19 KRT222 KRT26 KRT27 KRT3 KRT32 KRT33A KRT37 KRT38 KRT5 KRT6A KRT6B KRT6C KRT7 KRT73 KRT74 KRT75 KRT76 KRT78 KRT8 KRT82 KRT84 KRTAP1-5 KRTAP10-10 KRTAP10-12 KRTAP10-6 KRTAP10-8 KRTAP11-1 KRTAP12-4 KRTAP13-1 KRTAP19-5 KRTAP2-4 KRTAP23-1 KRTAP4-7 KRTAP4-9 KRTAP5-11 KRTAP5-5 KRTAP5-8 KSR1 LACRT LAG3 LAIR1 LAMA3 LAMB2 LAMB3 LAPTM5 LARGE2 LARP1 LAT LAX1 LBP LCE1E LCE1F LCE2A LCE2B LCE2D LCE3D LCE4A LCE6A LCK LCN8 LCNL1 LDLR LELP1 LETM1 LGALS1 LGALS2 LGALS7B LGI1 LGMN LGR6 LHFPL2 LIF LILRA4 LILRB2 LIMCH1 LIMD1 LIME1 LIMK1 LMNA LMNTD1 LMO7 LOXHD1 LOXL2 LPA LPAR5 LPCAT2 LPIN3 LRFN1 LRG1 LRIT1 LRIT2 LRMDA LRP1B LRP4 LRP8 LRRC2 LRRC25 LRRC55 LRRC8B LRRN4 LSP1 LTA LTB LTBP1 LTC4S LTF LY6G6D LY75 LY86 LYNX1 LYPD1 LYZL2 MAB21L4 MACC1 MAGEB6 MAL2 MAML1 MAP10 MAP1LC3B2 MAP3K7CL MAPK12 MAPK13 MARCO MARVELD1 MARVELD3 MAST2 MCF2L MCHR1 MCTP2 MDGA2 MDK MED26 MEFV MEOX1 MFAP4 MFSD6L MGAM MGST1 MIA MICALL2 MID1 MINDY4 MINK1 MIOX MISP MITF MKRN3 MLC1 MLIP MLPH MMEL1 MMP13 MMP15 MMP21 MMP26 MMP9 MMS19 MNDA MOGAT2 MON1A MOV10 MPEG1 MPG MPHOSPH9 MPIG6B MPO MPPED2 MPRIP MPZL2 MRAS MREG MRGPRD MRGPRE MRGPRX1 MRGPRX2 MRM2 MROH2B MROH6 MS4A10 MS4A15 MS4A6A MSC MSLN MSX1 MSX2 MT1B MTCL1 MTMR2 MUC13 MUC15 MUC21 MX1 MX2 MXRA8 MYBPH MYH1 MYH13 MYH14 MYH4 MYH8 MYL10 MYL9 MYLK4 MYMK MYO1G MYO6 MYO7A MYOM2 NAA11 NAA60 NAPSA NCALD NCF4 NCK2 NCKAP1L NCOA7 NCR2 NCR3 NDN NDUFAF3 NEFM NEK6 NEU4 NEUROD4 NEUROD6 NFAM1 NFAT5 NFATC2 NIBAN2 NIBAN3 NINJ1 NIPAL2 NIPAL4 NLRC3 NLRP1 NLRP3 NLRP8 NME5 NMT2 NNMT NOD2 NOSIP NPB NPFFR1 NPL NPR3 NPS NR0B2 NR2F1 NR5A1 NRG4 NRXN3 NSUN7 NTRK2 NUGGC NUP210L NUPR1 NWD1 NXF3 NXPE2 NXPE4 NXPH2 OAS2 OBSCN OCLN OCM ODAD1 ODAPH OGFOD3 OLFM3 OLR1 OMG OR10A6 OR10A7 OR10G2 OR10G4 OR10G9 OR10K2 OR10P1 OR10S1 OR11A1 OR12D2 OR1J4 OR2A12 OR2B2 OR2G3 OR2J2 OR2T11 OR2T34 OR2T6 OR2Y1 OR3A2 OR4C12 OR4F6 OR51A7 OR52B2 OR52L1 OR5AN1 OR5P3 OR5V1 OR5W2 OR6A2 OR6P1 OR6T1 OR6V1 OR6Y1 OR7G3 OR8A1 OR8B12 OR8B2 OR8B4 OR8B8 OR8D1 OR8D2 OR8D4 OR8H2 OR9A2 OR9Q2 ORMDL3 OSBPL6 OSGIN1 OSM OTOS OVCH1 OVCH2 OXT P2RX1 P2RX7 P2RY12 P2RY6 P3H2 PADI4 PAGE1 PAGE2B PAICS PALM2AKAP2 PAM PANX3 PAPLN PAPPA PARP10 PARVG PATE1 PATE3 PATL2 PAX1 PAX8 PCARE PCBP1 PCBP3 PCDHB15 PCK1 PDCD1 PDCD1LG2 PDE1A PDE6B PDE8B PDE9A PDF PDGFRB PDZK1IP1 PENK PEX10 PFDN2 PFKFB1 PFKM PGC PGF PGK2 PGM3 PHACTR2 PHGR1 PHKG1 PIGV PIK3CG PIK3R1 PILRA PITPNM1 PITPNM3 PKD1L2 PKHD1 PKHD1L1 PKLR PKP3 PKP4 PLA1A PLA2G2E PLA2G4E PLAAT1 PLAAT4 PLAC8 PLAU PLCB2 PLCD4 PLD4 PLEKHG4 PLEKHN1 PLEKHS1 PLG PLIN1 PLOD1 PLOD2 PLP1 PLPP3 PLS3 PLSCR4 PLVAP PLXNB1 PLXNB2 PNLIP PNLIPRP1 PNMA8B POGLUT1 POM121L12 POMT1 PPAN PPARGC1A PPFIA3 PPFIA4 PPP1R9A PPP2CB PPT2 PRAM1 PRAMEF11 PRAMEF12 PRAMEF20 PRDM10 PRDM11 PRELID3B PRELP PRF1 PRG2 PRKAA2 PRKAR1B PRLHR PRM1 PRNP PROCA1 PROCR PROP1 PRPH PRR15L PRR19 PRR4 PRR5L PRSS36 PRSS54 PRSS55 PRTFDC1 PSEN2 PSTPIP1 PTGDR PTGDR2 PTGDS PTK6 PTMS PTP4A1 PTP4A2 PTPN22 PTPN6 PTPN7 PTPRCAP PTPRH PTX4 PXN PYROXD2 RAB19 RAB25 RAB41 RAET1E RAG1 RAI14 RANBP3L RAP1GAP2 RARA RASAL1 RASGRP2 RASL11B RASSF1 RAVER1 RBBP8NL RBM45 RBMS3 RBP2 RBP3 RBP7 RBPMS2 RCAN2 RDH5 REC114 REEP4 REG3A REG3G REN RESP18 RFFL RFPL2 RFPL4B RFX8 RGL3 RGR RGS1 RGS13 RGS14 RGS22 RGS8 RHBDL2 RHEX RHO RHOH RILP RIMBP2 RIMS1 RIMS3 RIN1 RIN2 RINL RIOK2 RIOK3 RIPK1 RIPOR3 RNASE12 RNASE7 RNF126 RNF141 RNF180 RNF208 RNF217 RNF39 RNFT2 ROBO3 ROPN1B RORA RP1L1 RPL3L RRAD RREB1 RSAD2 RSPO2 RTL1 RUFY1 RUNDC3A RUNX2 RUNX3 RXFP4 RYR2 S100A10 S100A11 S100A12 S100A2 S100A4 S100A6 S100A9 S100B S1PR4 SAA1 SACK1A SACK1B SAMD9 SARDH SASH3 SBNO2 SCD SCEL SCGB1D1 SCGB1D4 SCGB3A2 SCIMP SCML4 SCNN1A SCNN1D SCOC SCP2D1 SEC14L1 SEC14L3 SEC16B SEC31B SEC61A2 SELE SELENBP1 SELPLG SEMA3B SEMA4A SEMA7A SERINC2 SERPINA10 SERPINA4 SERPINB11 SERPINB12 SERPINB3 SERPINB7 SERPINC1 SERPINE2 SERPINF1 SERPING1 SERTAD2 SESTD1 SFN SFT2D3 SFTA2 SFTPB SFTPC SFTPD SGCG SH2B2 SH2B3 SH2D1A SH2D3C SH2D6 SH3BGRL2 SH3BGRL3 SH3BP1 SH3BP2 SH3RF1 SH3TC1 SHC3 SHISA4 SHISA6 SHISAL1 SHISAL2A SHROOM1 SHTN1 SIAH3 SIGIRR SIGLEC10 SIGLEC11 SIGLEC12 SIGLEC14 SIK3 SIPA1 SIPA1L3 SIRPA SIRPD SIRPG SLA SLA2 SLAMF1 SLAMF6 SLAMF7 SLAMF8 SLC10A1 SLC10A2 SLC10A5 SLC10A6 SLC11A1 SLC15A2 SLC15A3 SLC16A3 SLC17A3 SLC17A8 SLC17A9 SLC1A5 SLC22A2 SLC22A23 SLC22A25 SLC25A18 SLC25A2 SLC25A22 SLC25A29 SLC25A37 SLC25A45 SLC25A51 SLC26A11 SLC26A4 SLC26A7 SLC26A9 SLC29A4 SLC2A3 SLC2A5 SLC2A7 SLC34A2 SLC35D4 SLC35F4 SLC36A3 SLC43A3 SLC44A2 SLC45A1 SLC4A1 SLC4A9 SLC52A3 SLC5A4 SLC5A8 SLC67A1 SLC6A12 SLC6A13 SLC6A16 SLC7A7 SLC8A1 SLC9A4 SLC9A8 SLC9B2 SLCO2A1 SLCO2B1 SLFN13 SLPI SMAD5 SMCO2 SMIM21 SMIM8 SMPD4 SMPDL3A SNED1 SNRPC SNTA1 SNX1 SNX25 SOAT2 SOD3 SORBS2 SOX1 SOX10 SOX14 SP140 SP140L SPACA7 SPATA19 SPATA3 SPATA31A6 SPATA31F1 SPATS1 SPDEF SPEM2 SPI1 SPINK5 SPINT2 SPIRE2 SPMIP3 SPMIP9 SPN SPNS3 SPOCK2 SPRR1B SPRR2B SPRR2D SPRR2F SPRR2G SPRR3 SPRR4 SPSB1 SPTA1 SPTBN5 SPTLC3 SPX SRARP SRCIN1 SREBF1 SRPX2 SRSF10 SSBP4 SSH3 SSTR3 SSTR5 ST6GALNAC1 STAB1 STAP2 STARD13 STAT5A STC1 STEAP4 STING1 STK3 STMN4 STN1 STON1-GTF2A1L STRA6 STXBP5L SUB1 SULT1E1 SULT4A1 SUOX SUSD1 SVOPL SYNC SYNE1 SYNE3 SYNE4 SYNPO SYPL2 SYT1 SYT8 SYTL1 SYTL3 TACC1 TACC2 TACSTD2 TAGLN TAGLN3 TAPBPL TAS1R2 TAS2R14 TAS2R40 TBATA TBC1D1 TBC1D21 TBC1D28 TBC1D3 TBC1D3C TBC1D3H TCF20 TCF7 TCL1B TECTB TEF TEKTL1 TENM2 TEX101 TEX15 TEX19 TEX35 TFAP2E TFF2 TG TGFBR1 TGIF2 TGIF2LX TGIF2LY TGM1 TGM5 TGM6 THEM5 THRSP THSD7B TIGIT TIPE2 TJP2 TKTL2 TLDC2 TLE2 TLR1 TLR7 TLX2 TM4SF1 TM4SF19 TM4SF4 TMC8 TMCO5A TMEM100 TMEM132B TMEM132D TMEM140 TMEM144 TMEM156 TMEM174 TMEM179 TMEM196 TMEM225 TMEM26 TMEM270 TMEM40 TMEM45B TMEM71 TMEM72 TMEM8B TMIE TMPRSS11F TMT1A TMTC1 TNF TNFAIP6 TNFRSF10A TNFRSF1B TNFRSF9 TNFSF15 TNFSF4 TNFSF8 TNN TNNI1 TNNT2 TNP1 TNS3 TOGARAM2 TOLLIP TP53AIP1 TP53I11 TP53I3 TP63 TPH1 TPM3 TPO TPPP2 TPRX1 TRAF3 TRAF3IP2 TRAF3IP3 TRAK1 TREM1 TREM2 TREML1 TREML2 TREX2 TRIM15 TRIM2 TRIM22 TRIM31 TRIM38 TRIM44 TRIM49 TRIM55 TRIM60 TRIM69 TRIM75 TRIML1 TRIML2 TRIP10 TRPA1 TRPC6 TRPM1 TRPM2 TRPM3 TRPV6 TRRAP TSPAN10 TSPAN18 TSPAN4 TSPAN8 TSTD1 TTC39B TTLL2 TUBA3C TUBA4B TUBB TUBB6 TULP4 TVP23A TXK TXNRD3 TYRO3 TYROBP UBASH3A UBC UBE2QL1 UBQLN3 UBQLNL UBXN10 UBXN6 UCKL1 UCN UCN2 UCP3 UGGT2 UGT1A10 UGT1A5 UGT1A6 UGT1A8 ULK3 UNC5D UNC93A UPP2 VAV1 VCPKMT VDAC3 VIL1 VIT VPREB1 VSIR VTCN1 VWA1 VWA3A VWA5B1 VWF WAS WASF3 WBP1L WDFY4 WFIKKN1 WFIKKN2 WNT5B WSB2 XCL1 XCL2 XDH XIRP1 XPNPEP2 YBX2 ZAP70 ZBTB18 ZBTB42 ZBTB8A ZC2HC1B ZC3H12D ZCCHC24 ZCCHC8 ZFP14 ZFP92 ZFPM1 ZFPM2 ZGPAT ZHX3 ZMAT4 ZMYND8 ZNF106 ZNF135 ZNF205 ZNF217 ZNF300 ZNF385A ZNF418 ZNF454 ZNF474 ZNF516 ZNF518B ZNF528 ZNF536 ZNF572 ZNF577 ZNF606 ZNF641 ZNF644 ZNF652 ZNF683 ZNF831 ZNF875 ZP2 ZSCAN18 ZSCAN31
